Gene lists read by software from the paper's tables and supplementary files (Rummagene). Names were converted to human gene symbols, whatever the organism studied; row order is not kept.

Genes (542): ABCB1, ABCD2, ABHD5, ABT1, ABTB2, ADAM12, ADAMTS1, ADCY1, AFAP1L1, AGPAT5, AKIRIN2, ALOX12B, AMD1, AMPD3, ANGEL1, APBB2, ARC, ARID3B, ARL5B, ARRDC3, ARRDC4, ART3, ASIC1, ASIC3, ASPN, ATF3, ATF6, ATP1B3, AXIN2, B3GNT5, BAIAP2, BARHL2, BCL10, BCL11A, BDNF, BHLHE40, BTG1, BTG2, BZW1, CA2, CA8, CACNA1E, CACNA2D1, CAV1, CCDC42, CCL2, CCL20, CCL22, CCL4, CCL7, CCN1, CCN2, CCNE2, CCNL1, CD24, CD2AP, CD44, CD55, CDC42EP3, CDH17, CDK13, CDK7, CDKN1A, CEMIP2, CFP, CHAC1, CHKA, CHRM3, CHRM4, CHST15, CIART, CITED2, CLDND1, CLU, CLVS2, CMC2, CNTN3, CNTN6, COQ10B, CPEB2, CPNE8, CRABP2, CRY1, CSF1, CSRNP1, CTHRC1, CXCL1, CXCL10, CXCL2, CXCL3, CXCL5, CXCL9, CYB5R2, CYP1B1, CYP26A1, CYP51A1, DACH1, DCAF12L2, DCUN1D4, DCX, DDIT3, DDIT4L, DDX21, DDX4, DDX5, DHRS9, DHX15, DHX33, DHX9, DLX2, DNAJA1, DNAJA2, DNAJB1, DNAJB4, DNAJB9, DPH2, DPP4, DRAP1, DSP, DUSP1, DUSP10, DUSP6, DYNLT5, DYRK1A, EAF1, ECT2, EDN1, EEF1A1, EFNB2, EGFR, EGR1, EGR2, EGR3, EGR4, ELF1, ELF4, EMP1, EN2, ENC1, EPHA2, EPS8, ERCC1, ERRFI1, ETS1, ETV5, EXTL3, F2R, F2RL1, F3, FAM171A2, FAM3C, FAM43A, FBXO28, FBXO32, FBXO43, FEM1B, FFAR2, FGF13, FILIP1L, FLI1, FLRT3, FNIP1, FOS, FOSB, FOSL1, FOSL2, FOXA2, FOXC1, FOXD1, FOXF2, FSTL5, GABPB1, GABRB3, GADD45A, GADD45B, GALNT7, GALR1, GAPT, GATA6, GATAD2A, GBE1, GCH1, GCLC, GCNT3, GDF10, GDPD4, GEM, GJB3, GKN2, GLCCI1, GLP2R, GNG12, GNGT2, GNL2, GPR137B, GPR3, GPR50, GPR75, GRIP1, GSC, GSPT1, GTF2B, H1-2, H1-6, H1-8, H2AC25, H2AZ1, H4C9, HACD1, HBEGF, HCCS, HERPUD2, HIF1A, HIPK2, HK2, HM13, HMGCS1, HNRNPA1, HOMER1, HOXC12, HS3ST1, HS3ST3A1, HSP90AA1, HSPH1, HYAL4, ID1, ID2, ID4, IER2, IER3, IER5L, IFRD1, IL1RAP, IL22RA2, INHBA, INPP1, INSIG1, IRF1, JADE2, JUN, JUNB, JUND, KBTBD3, KCNQ2, KCNV2, KCTD13, KDM6B, KIF21A, KLF10, KLF11, KLF2, KLF4, KLF6, KLF9, KRT23, KRT8, LARP1B, LEMD3, LHX5, LHX9, LIG4, LONRF3, LRRC8B, LY6G5B, LY6K, LYAR, MAFF, MAFK, MAK16, MAL, MAP3K8, MAS1, MBNL1, MBTD1, MCL1, MECOM, MFSD2A, MIDN, MINDY3, MPHOSPH10, MSMO1, MT-ATP6, MT-CO2, MT-ND4, MT-ND5, MUC19, MXD1, MYC, MYCN, MYH14, MYO9A, NAB2, NABP1, NAGK, NDRG1, NFATC1, NFIL3, NFKBIZ, NINL, NIP7, NIPAL1, NMRK2, NOCT, NOP10, NOP2, NOP58, NPAS2, NPM1, NPPC, NPTX1, NPTX2, NR2F2, NR4A1, NRARP, NT5DC3, NXF1, OBP2A, ODAM, OLIG1, OLR1, OPN1MW, OSBPL6, OTUD4, OTX2, P2RY1, PATL1, PAX1, PBDC1, PBX3, PCDH11X, PCF11, PCSK1N, PDE6A, PDILT, PDK4, PEA15, PENK, PGAM1, PGBD5, PGC, PHLDA1, PHLDA2, PITPNC1, PITPNM1, PLAT, PLAUR, PLCZ1, PLK2, PLK3, PLXDC2, PMAIP1, PMM2, PNO1, PNP, PNPLA8, POF1B, POU3F3, PPAT, PPM1D, PPP1R15A, PPP1R42, PPP2R5A, PRCP, PRKCD, PRNP, PRR9, PSEN2, PSMD12, PTGS2, PTH2R, PTMA, PTP4A1, PTP4A2, PTPRD, PTX3, PUM3, PWP2, PWWP3B, PXDC1, PYGO1, QSOX1, RAB32, RAI2, RASD1, RBM14, RBM15, RBPJ, RFTN2, RHBDF2, RIC3, RIOK1, RIPK2, RND3, RNF122, RNF128, RNF19A, RNF24, ROCK1, ROMO1, RPS24, RRBP1, RRS1, RTN4R, RUNX2, S100A11, S100A7A, SACK1G, SAP30, SBDS, SCFD2, SCRT1, SDC4, SDCBP, SDR16C5, SELE, SEPHS1, SERPINB13, SERPINB8, SERPINB9, SERPINE1, SERPINE2, SERTAD1, SFRP2, SGK1, SGMS2, SHC3, SIK1, SIKE1, SIPA1L2, SIRT1, SIRT7, SLC15A1, SLC20A1, SLC22A3, SLC25A25, SLC2A1, SLC30A3, SLC30A7, SLC35F1, SLC35G2, SLC40A1, SLC4A11, SLC5A1, SLC6A5, SLC7A1, SLC7A5, SMAD7, SNAPC1, SORBS2, SOX11, SOX2, SOX9, SPOCK3, SPOPL, SPP1, SPR, SPRY2, SPRY4, SPSB1, SRXN1, ST3GAL6, STK31, STK4, STX11, STXBP5L, STYK1, SYAP1, TAF13, TAFA2, TBATA, TBC1D15, TBC1D23, TCF7, TEX12, TFB2M, TFDP2, TFPI2, TGFB1, TGIF1, THBS1, TIMP3, TINAGL1, TLCD3A, TLN2, TM4SF20, TMED5, TMEM88, TMOD2, TMPRSS11E, TNC, TNFAIP2, TNFAIP3, TNFRSF10D, TNFRSF12A, TOB1, TOPORS, TOR1B, TPH2, TPT1, TRIB1, TRIB3, TRIM47, TRIM9, TRMT10A, TRMT10C, TRMT6, TRPM3, TSLP, TSR1, TTC23L, TTLL7, TTN, TWIST2, TXK, TXNL4B, UAP1, UBALD2, UBXN8, UCHL3, UMODL1, UPP1, UTP18, UTP3, VCAM1, VCL, VEGFA, VGF, VIM, VPS13B, YOD1, YPEL5, YRDC, ZBTB10, ZBTB43, ZCCHC12, ZEB2, ZFP36, ZFP36L1, ZNF106, ZNF26, ZSWIM6, ZYX
Column: 41467_2022_35624_MOESM7_ESM.xlsx-Sheet1-Gene
Caption: RNA sequencing (RNAseq) in a subset of the patients in our cohort (n = 1**4**)  Supplementary data 4

Genes (25): ASXL1, BCOR, BCORL1, CBL, CEBPA, CSF3R, DNMT3A, EZH2, FLT3, IDH1, IDH2, KIT, KRAS, NPM1, NRAS, PHF6, PTPN11, RAD21, RUNX1, SRSF2, STAG2, TET2, TP53, WT1, ZRSR2
Column: 41467_2022_35624_MOESM5_ESM.xlsx-Gene_annotation-Gene
Caption: Based on experience with proteomics-based functional diagnostics in leukemic patients11,19,**2**  Supplementary data 2

Genes (82): ABCD2, ABT1, ABTB2, ANGEL1, ASXL1, AXIN2, BCORL1, CBL, CCN1, CDK7, CDKN2A, CMC2, CPNE8, CRABP2, CSF3R, DDX21, DNAJA1, DNAJB4, DNAJB9, DNMT3A, DPP4, ELF1, ENC1, EZH2, F2R, F2RL1, FOSL1, FOXC1, GADD45B, GPR137B, GPR75, H1-6, HERPUD2, HK2, HNRNPA1, HS3ST3A1, HSP90AA1, ID1, IDH1, IER3, IER5L, IFI27, KRAS, MAFF, MAFK, MAL, NINL, NPM1, OTUD4, PCSK1N, PITPNC1, PLAT, PNO1, PNPLA8, PSMD12, PTGES3, PTP4A2, PTPN11, RAD21, RIC3, RNF128, RNF24, RUNX1, SDR16C5, SFRP2, SGK1, SLC10A4, SLC10A7, SLC2A1, SLC30A3, SLC30A7, SPOPL, SRSF2, TET2, TMPRSS11E, TOB1, TRIM9, TSLP, UPP1, UTP3, WT1, ZNF26
Column: 41467_2022_35624_MOESM11_ESM.xlsx-Figure_5-Figure_5_RNA_sequencing_show_AP-1_complex_induction_after_start_of_induction_chemotherapy

Genes (69): ACTR3, AKT2, AMPD3, ANKLE2, ANXA4, ARF6, ARHGAP17, ARIH1, BAX, CAMK2D, CD36, CDKN2A, CHMP6, CIAO3, CSNK1D, DBNL, DDB2, DNAJC5, EHD4, EML2, EPB41L2, EPN1, ETHE1, EXOC1, FDXR, FTH1, FTL, GATD1, GNB1, GOLGA5, IFI27, LAMTOR3, LGALS8, LPGAT1, LPP, MAPKAPK2, MEMO1, MICU1, MVP, MYO1E, NAIP, NUCB1, PCYT2, PEF1, PEPD, PHPT1, PLXNB2, POLD4, PPID, PSTPIP2, PTGES3, RABEP1, RABEP2, RABIF, RAMAC, RNF114, RRAGA, RRM2B, SLC10A4, SLC10A7, SMN1, STXBP3, SYNJ2BP, TIGAR, TMEM40, UBE2Q1, VPS51, ZNF574, ZNHIT6
Column: 41467_2022_35624_MOESM11_ESM.xlsx-Figure_6-Figure_6_Proteomics_reveals_increased_MAPKAPK2_MK2_expression_at_24_hours_in_patients_with_high_p-ERK1_2_signaling

Genes (44): AGA, C6orf132, CD1B, CPNE8, EPGN, FCER2, GABBR1, GCAT, HLA-C, HLA-DRB1, HLA-DRB5, HOXA10, HOXA9, IGF2BP2, ITIH1, KAZN, KIF16B, KYAT3, LEPR, LILRA6, MGAM, MICA, NAIP, NR6A1, OTUD3, PCDHGA10, PCDHGA11, PCDHGA12, PCDHGB7, PKNOX1, PMP22, PPFIBP1, PTK7, RGPD8, RNF220, RPH3A, SAV1, SPATS2, TCL1B, TMPRSS11A, TRAF3IP3, TSLP, TTC28, ZNF121
Column: 41467_2022_35624_MOESM11_ESM.xlsx-Supplementary_Fig_12-Supplementary_Figure_12_RNAseq_bulk_analysis

Genes (46): ATF3, BCL11A, CDKN1A, CEMIP2, DNAJB4, EPHA2, ERRFI1, FBXO28, FFAR2, FOSL1, GADD45A, GLCCI1, HK2, HMGCS1, HSPH1, IER5L, INHBA, INPP1, MAS1, NINL, NIPAL1, OLR1, PDK4, PENK, PGBD5, PGC, PHLDA1, PLAT, PLK2, PLK3, PPM1D, PTP4A1, RBM14, RNF24, RUNX2, SERPINE1, SERTAD1, SIPA1L2, SIRT7, SLC35F1, SLC7A1, STK31, TNFRSF10D, TOB1, TSLP, TXK
Column: 41467_2022_35624_MOESM11_ESM.xlsx-Supplementary_Fig_13-Supplementary_Figure_13_RNAseq_0h_and_4_hours_in_high_24h-p-ERK1_2_group

Genes (6): DUSP4, DUSP5, DUSP6, PTGES3, SLC10A4, SLC10A7
Column: 41467_2022_35624_MOESM11_ESM.xlsx-Supplementary_Fig_14-Unnamed_18

Paper: PMC9825407
